Paper: PMC12152658
Gene lists read by software from the paper's tables and supplementary files (Rummagene). Names were converted to human gene symbols, whatever the organism studied; row order is not kept.

Column: mmc1.pdf-1-Gene_name
Genes (18): ACTN1 ARPC2 CAPZB CFL1 CTTN DIAPH1 DIAPH3 ENAH FERMT2 FHOD1 FMNL1 FMNL3 INF2 PTK2 VASP VCL WASF2 WASL
